Paper: PMC4918272
Source: Rummagene, which extracts columns of genes from supplementary tables. Genes are given as human symbols even where the study used another organism, and not in the table's order.

Column: jhc-1-065.nxml--Targets
Caption: signal transduction in HCC induced by up-regulation of miRNAs targeting oncosuppressor or apoptogenic genes (**Table 1**)  Targets and functional effects of microRNAs up-regulated in hepatocarcinogenesisP21/WAF1P27/KIP1, p57/KIP2E2F1RASSF1APP2APTENDDIT4TIMP3BMFBIMTRAIL-induced apoptosisERCC3, ERCC4
Genes (8): BCL2L11, BMF, DDIT4, E2F1, PTEN, PTPA, RASSF1, TIMP3
